Paper: PMC9638109
Source: Rummagene, which extracts columns of genes from supplementary tables. Genes are given as human symbols even where the study used another organism, and not in the table's order.

Column: Table1.DOCX-0-Gene_name
Caption: Click here for additional data file
Genes (7): ARFGAP3, CPT1B, ERP44, LAMP1, LIPA, P4HB, PDIA6
